Source: Rummagene, which extracts columns of genes from supplementary tables. Genes are given as human symbols even where the study used another organism, and not in the table's order.

Genes (1199): GMFB CCL28 CAPN2 AHI1 APCDD1L FLYWCH1 ITPR3 PLA2R1 TRIR CYP27B1 KRT39 ATP9B SIPA1 MSANTD3 TNK1 ABRA ROGDI CACNG4 GRIA2 PBXIP1 SRM OR14I1 GPX7 FLT4 FAM131B IGFL3 FGF8 EFHC1 ARHGEF28 CAV3 DRC4 NDUFA6 GSTM1 SELENOW TRAF7 MYG1 DNAJC4 BIN2 ATP2C2 CYP2A13 ANKRD53 ATP6V0E2 CITED4 S100A14 AARS2 RAB18 PSPH SEMA3B CA10 GCFC2 CYRIA DUSP23 HDAC11 CLEC1A ASCL1 RCVRN PPL PRKCSH RRP12 PDGFD CRHBP ANGPTL5 MORF4L1 TRIP6 C19orf33 TEAD3 DEPDC1 CLDN23 TTC23 TM4SF5 CA2 BMP8A ACTR8 DHRS7 FBN1 DVL1 FAM228A LAMB4 COX7B2 SPESP1 SPAG16 C3 RHPN1 CROT SLC15A4 ERMP1 PSMA8 SPOCK1 GET3 LYL1 CDK13 RNF2 HUNK DAPK3 IRF6 CCDC85C RABAC1 CPT1A BAD PAK6 MTFR1L DIP2C RBM22 ADAMTSL1 DRAP1 MYO7A C6orf47 GLB1L3 PNPLA2 DCDC2 MXRA7 PDXDC1 CBR1 MCM2 GABRG2 IVD NMD3 GJB3 PANK1 CD9 CKMT1B RNF215 PRDX2 TJP2 CNTLN RTN4 DNAJC18 SFMBT1 FOXD2 INPP5F AICDA SLC52A1 GXYLT1 SLC12A9 MAEL BORCS7 OAT MTCL3 CLDN1 RGPD8 NCBP3 TPM1 RNF212 PTPMT1 KLHL11 THAP3 LYPD5 HM13 SIDT2 POPDC3 NAV1 PSMD13 MKKS EMX2 CHST11 TRIM29 SULT1A1 SYN2 ARMS2 PDLIM3 FBXO2 PCLO TMEM98 PARP14 PCDHGC4 LETM2 ATG7 ITGA9 SLC25A27 FLNC SPATC1L GALNT2 CANT1 LDHC NELFB ANKRD27 HSPB1 GH2 FBLL1 CNDP2 GATA6 GRID2 EXTL3 CLMN SLC25A39 NOMO1 C1QL3 SLC25A46 PPP2R2C ETFB ALPG RRP1 DLK2 NEB ATP1A4 LGMN ARL17A MAFA NODAL ADSS2 TMEM266 AGPAT4 HIBCH EXOC3 CCDC134 SAR1B GUCD1 FBRSL1 GRXCR2 FBXO31 LRPAP1 CHAC2 ARHGEF2 KPNA7 PAX9 TDRD12 LHX6 PCNX4 ADGRL2 PURA FZD2 COL21A1 CCDC124 INTS1 LUZP2 MYT1L TSPAN9 PLEKHA1 MKRN3 FBXO44 ODAM TENM4 COX5A BNIPL GTF2H5 MRPS35 ANO5 SYTL1 RNF130 ANKRD33B ARAP2 SNX32 AK3 RNF157 LDLR EIF2AK4 COXFA4L2 GSTT1 TMX4 IL38 DAGLB FAM43A LIAT1 CTDSPL NRXN2 NACC2 CDC7 STPG1 SLC7A1 MAPK12 ETV7 NLRP2 GAS2L1 SCYL1 HOXB2 ACAN NBEA NFATC2IP FSTL1 ITM2C NR2F2 MKRN1 NUDT12 LZTS2 PUM2 LIPH LRRC27 OVCH2 DHRS4 APBB2 SLC18A3 SYT8 PIAS4 FARP1 NDRG2 QSOX1 CD302 CELSR3 LRRC23 TP53I3 ELMO3 COX7A1 ISL1 ITPR2 GAS7 TMEM9B CBLB SECISBP2L GPR17 SLC30A8 TELO2 DRC9 TNNI2 STX11 CAMK1D SDCBP2 RCL1 TMED3 HYAL4 OTUB2 CNTN1 GDNF ATP6V0C MRC2 DHCR7 TRIM26 AGAP3 ESCO2 NUDT16L1 APOBEC3D DLL4 CEP72 NEK11 REXO4 IL23R FMN2 CADM1 AQP3 CIZ1 NAV2 SDK2 ARL6IP6 CLDN6 LGSN LYN PRPH PPP1R3E TLX3 NTN1 CBX2 F2RL1 MAPK13 PPP1R26 SPINK5 NPR2 SERF1B PLCB1 SETD1B ENGASE ICA1 CCDC68 F3 RASSF6 NIPSNAP2 EXOSC4 TMPRSS3 KCTD14 SLC22A11 PKIA CASQ2 CLSTN1 EYA2 GNA15 MYO1B PEBP1 NQO1 DBF4B MAPRE3 TLK1 CSMD1 SNPH DUSP26 ASPH FAM117B NUP54 LRRN1 ASB2 CREB3L1 RAD51C C5orf24 NREP DOHH RBL2 TPST2 SPATA31H1 TFCP2L1 BBOX1 MOCS1 CD46 CRELD2 SBNO2 GADL1 PPP1CB NT5DC1 OSCP1 CYP2R1 NOL3 TMEM115 TNFRSF10D SGSM1 CCDC32 NUDT13 INAVA RNASE12 HGF MARVELD1 PTH2R KHDRBS3 ACOX2 CDH12 PLEKHM2 CLIP4 CCER1 TRAF4 AKAP6 DEPP1 KCNMA1 NSMCE3 PPIL2 NOP56 AQP11 CXCL16 STX18 LAMC2 C1QTNF1 DCAF4L2 THOC7 CELF2 PI15 AVEN THUMPD1 ZNF875 MYBPC2 RGS6 NUPR1 LIFR GRPEL1 CHMP4C SCAMP4 COL6A2 TRIM14 HOATZ LDHB FGF1 LDHAL6B ALCAM ADRB1 KRT33B KLF6 RASGEF1A MAB21L2 FLRT2 HTRA1 SDR42E1 C1QTNF2 DPYD GPR39 SOX14 PTGFRN ABCC12 IPPK PRMT2IP ELOVL4 PARP6 RILP FAM13A FUCA2 PIK3CD SLC38A7 KIAA1755 TSC22D1 MYLK STK32B LAMA3 MYOM2 GLDN JAG1 TNFRSF21 SC5D SLC25A28 CRACR2A MLPH FOXN4 AGPAT5 COL3A1 MYB LEF1 BMP5 FZD7 PKP1 SLC6A11 PATE4 PAIP1 GJB5 IQUB LIN7A OSBPL5 FAHD1 AFAP1L2 MXRA8 CCDC71 CDYL MGMT PRR3 TIGD7 R3HCC1 TSGA10 PGLYRP2 ACADL FTH1 FAR1 KLHDC10 AP2A2 DAPP1 DAP3 RAB11FIP1 SLC6A20 LMO7 NFKBID DNALI1 ANKRD6 SERGEF PTPN3 SORBS2 CCDC50 GPR65 MYO1G KCNG1 RNASE11 LAYN CADM4 SLC34A2 APBB1 PRKN CDH8 CRISPLD1 S100A13 SPMIP5 GSTM3 B3GNT3 DEAF1 GPHN CACNA2D3 AJUBA TRIM45 SH3YL1 GABRA4 RAI14 PRDX5 SHOX2 GPAT4 CALCR GASK1A DRC11 H6PD PNPO OR52E6 SLCO3A1 BRDT LCMT2 SLC39A6 LEPROTL1 NT5C3B TWF1 RPL18 DHRS9 SULT1C2 CDH16 EEPD1 H3C4 AMIGO1 ADAMTS9 FAM221A SCN8A PABPC4 TPM2 FAM89A NAGS PCIF1 SEC11A EPHB1 EXT1 PCDHB13 PIK3C2B LMOD1 TACSTD2 FBXO6 PEPD GTF2A1L REEP3 SNX7 TMC4 NUP153 PAX8 HLA-DRB1 SNF8 SOD1 PDPR SLC43A3 POC1A S1PR3 SEMA3E IL20RA C11orf24 PRKAR1B GPC1 ARHGEF3 RAB38 SCOC ACAP2 PIK3AP1 POMP HOPX IL1R1 MDFI LAMB1 SIX6 P2RY6 SART1 DFFA MRE11 GSTM5 LOC391322 CLDN16 PCLAF BPGM CADPS2 CELSR1 ATAD3A LTBP3 SCRIB RIC8A HEATR5A MORN1 PTPRN2 NCOA5 FOXF2 ITPRIPL2 DDT TXNDC15 SLC16A4 COL6A1 MFAP3 SH2B2 FBL B3GNT2 P4HTM TBC1D8 LMTK3 IFT52 EHD4 KRI1 DGKA OCA2 SPARC PAPPA2 MSRA TWIST1 ALDH1A3 CLDN7 NOS1AP SERTAD1 ARHGEF17 CREB1 PHYHD1 ALOX5 MYADM CYB5A REG1A TRIM66 CCDC40 MAD2L2 CCL24 TSSC4 NABP1 GPC6 COL17A1 MRTFB QTMAN CEACAM19 STT3B HDAC5 NAA11 NNAT DDX11 TKFC SH3PXD2A HPDL SCCPDH TRIB2 PYCR1 RNF5 RMP64 SLC4A11 MICAL3 GRK3 SLC8B1 NTNG1 ANKRD24 STK11 NEO1 CCDC174 ARF3 TBX4 GABRB3 PDE7A CLHC1 LRFN5 METTL9 EFS RAPGEF3 PACS2 BMERB1 BNC2 TFRC ABCC2 CUX1 SDCCAG8 CCND1 CACNA2D2 PTPRZ1 FOXD1 JPH3 PHETA2 OXCT1 CD80 SIL1 TRPA1 EHBP1L1 KSR1 NOX5 MKRN2 PTPRF COL19A1 PIWIL2 CDH3 THSD4 NT5C3A HOOK2 CNTNAP4 THBS2 C5orf58 SLC19A1 GSTT2B NPIPB3 CPXM2 PKHD1 SCN5A PKDCC PNMA8A HAND2 COL5A1 TTC32 RBAK GGTLC2 PLD5 NOS1 ARHGAP27 RPP25 PDP2 NFKB1 SEMA6A PHF21B COL1A2 CUL7 BLCAP LPL DENND1C MFHAS1 TRIQK LSS TACR1 STMN4 AMIGO2 POLR2J3 LDAH C12orf76 TMEM230 AP3B2 TUSC3 AMDHD2 SLFN12 MTARC2 ANO9 LY6D ANAPC1 PRPH2 AGPS ACTR2 FGD4 DUSP22 CMTM6 CDCA7L LHFPL2 PRAME ST3GAL3 PLA2G2F IRAG1 SEMA4B LEFTY1 CDC42EP4 GTSF1 REEP6 SNU13 ITGA7 CLPP SERP2 AKAP3 CCDC112 COLEC11 ANXA8 SMAD7 CTSZ SLC28A2 CUEDC2 SP8 RBM20 TRIM67 DAP LRRC8E EMP2 DHRS4L2 SEC62 MYO10 ATP6V0A4 SLC25A35 AHDC1 PTPRT DECR1 C1QTNF6 SERPINB2 IDH1 GGT6 MRPS9 LCE1A CAPG LARGE1 TMEM254 LPP GPRC5A OR2F2 CRELD1 ACSM3 FEM1C SFN HOMER1 EID3 TBC1D17 PIMREG ADCY7 MYO1F FAM47E DSEL JADE1 SORCS2 ENTPD4 S100A16 SETD9 NOPCHAP1 KIAA2013 HDAC4 KCNK17 MCTP2 GABRG3 CHMP4A SRRM3 NOCT TFEB EIF6 MFSD6L SV2B CYSTM1 GPAA1 ARMC9 MIPOL1 PHYH COPZ2 HORMAD1 BMP7 FHOD1 FAM171B NCDN PFN2 ODF2L SACM1L CENPB MIB2 GTF2H1 GCNT4 TK2 GRIP2 CDK9 RALY FAM111B EPHB4 GSTT2 NCAPH LHFPL6 DISP2 TARP BMPR1B PAFAH2 RTN3 SLC52A3 COASY AP3S2 FZD10 DDAH1 DUSP4 CNTN5 ABTB2 SYT16 RRP15 MSANTD4 PCP4L1 HPR ADAMTSL5 ARL6IP4 PGGHG LRRC37A2 RNLS PKP3 HINT2 GFOD1 ITGB5 CNST OAZ2 GDA ITGB6 IPO8 SACK1H HPCAL1 CDK6 BCAP29 ACOT1 SYNPO2 DDX19B PLEKHG4B ARTN SLC1A4 CORO7 F11R CTBP2 SHMT2 C20orf141 STYXL1 CASQ1 ALDH1L2 LZTFL1 NUDT19 MRPL18 EPHB2 PSCA GOPC CLDN4 FERMT3 PER2 C1S STARD5 CLEC10A PDGFRB ALKBH2 ARMC5 TTLL12 FRYL NDUFC2 MYL9 RNF17 TTL BDH1 CLBA1 AOX1 ATP5F1C ACTN4 ARID4B CTSA ANO8 TGFBI FUCA1 C1orf226 SRRM4 ABCC6 EIF5A2 PEX6 ATOSA CTBP1 CRH MYRF RNF141 KCNK5 ESS2 EFEMP1 RPL13A NFIB SMIM19 CAPS MSRB3 FIBCD1 CRYZ METTL2B PRKAG2 SRXN1 GPR153 ABL1 PRRX1 LRIG3 HMGA1 FAM3B PLA2G2A SDC2 ASPG RBMS3 INSR ASB5 SAXO2 ADCY2 HEATR4 DCAF6 NUAK1 C1QTNF4 MAP3K13 SUN1 AHCY NAPRT RALA ACTR3 ABCA7 ABHD11 LVRN ANKHD1 KRT34 PRKCA HSBP1 DDO TMEM94 MAPK4 EVPL RAB11B CNOT2 CACNA1C SEC14L5 PIGU PGM1 TPMT AGO1 IGSF10 GPR162 CCN2 PSMD5 C2CD2 TRPV2 DIPK1A SELENOP ATP11A SACK1G TMEM106A FHIT DCP1B TSTD1 NEK7 TSPYL5 PRUNE1 PHOSPHO1 ANGPTL7 SNCG LY6K MYO1A METTL6 HSD17B2 H3C6 P2RX7 AGAP2 OSR2 CAMK1G MVD GALC RBM42 SFRP1 LSM1 BCAM CA12 PREPL PLPP5 SLC6A15 TIMP2 SERPINA3 DHDDS SYNGR1 RNF39 DBNDD2 ENOX1 RHEX IGFBP7 GSDMB PDE3B ATP2B4 EVC2 RPS14 PTEN TRIM17 DHCR24 SH2D3A SIRAL2 CPS1 ADAM29 GSTM4 RHBDD3 SLFN13 THOC3 THUMPD2 CPNE8 MANBA NUP37 MYL11 PPM1N ANGPT2 STAT6 CPA1 SDSL ARID5A STON2 PDGFA ARPC4 KCNJ11 ANKRD33 ART4 DPP10 COXFA4 RPS6KA4 GPR158 HDDC2 FAM167A AKT1S1 FAM53B SLCO2A1 CADM2 SLC35F3 LRP1 SP3 FAM50B AFF3 INPP5A HEBP2 SELENOM GLI2 PSMB6 TMTC1 TRIM58 NCAM2 DPPA4 TOLLIP PIP MTREX TOE1 BRAP PPHLN1 AKAP12 SERPINH1 CSPG5 DRAM2 IGF2BP1 TBX15 PTK2B QDPR TRAPPC14 TRA2B STAC SVOPL MFRP GNB1L HLA-DRB5 DYRK1B DCXR MMP24 ADRA2C ALKBH3 ADRA2A THNSL2 MGAT4C KRT38 EBPL TSPAN4 FOXK2 TSNARE1 BCAT1 CHKB FLT3LG GSTO1 INSL6 RAB28 HTR1D LY6E CHD6 C1orf21 MYH10 P3H3 SPEM2 COL25A1 CASZ1
Column: pgen.1007785.s032.xlsx-T20_eQTMs-List_of_eQTMs_after_permutation_selection
Caption: quality control, 2,655 eQTM associations remained with 2,538 unique CpG sites and 1,269 genes (**S20 Table**)  Summary of eQTM associations.(XLSX)  Click here for additional data file

Genes (22): ITGB2 C7 COL1A1 LEP HLA-DQA1 ACTN3 ALPP CCL4L1 CADM3 COMP CA4 CGA AFDN MBL2 LPL CXCL8 HLA-DPB1 ALAS2 LAMB3 CXCL12 MYH11 CTNNB1
Column: pgen.1007785.s016.xlsx-T4_PathwaysMAD-Unnamed_5
Caption: not relevant in this case. Interestingly, in both datasets, the majority of the pathways (**S4 Table**)  Summary of pathways associated with gene showing high variability.This table relates the significant outcome of the gene set enrichment analysis using GOseq and KEGG database for genes and CpG-associated genes classified as high variable across placenta using MAD.(XLSX)  Click here for additional data file

Genes (25): FLT1 PLA2G2A COL4A1 CXCL10 AOC3 ACTN3 COL1A2 AFDN ITGB2 ATP1A4 CCL4L1 HLA-DQA1 HLA-DQB1 CLEC4M DYNC2H1 HMGCS2 CDH4 HLA-DPB1 ALPG SPP1 CTNNB1 CXCL8 SEMA5B HBB ACTG1
Column: pgen.1007785.s016.xlsx-T4_PathwaysMAD-Unnamed_6

Genes (20): CCL4 PIPOX ACTN3 CSF3R ITGB2 CXCL10 VAV2 CXCL1 COL4A2 ROBO2 FABP4 HBD HLA-DQB1 AQP1 ROCK2 HLA-DRB5 CTNNB1 HLA-DQA1 COL3A1 HLA-DPB1
Column: pgen.1007785.s016.xlsx-T4_PathwaysMAD-Unnamed_7

Genes (21): ACTG1 HLA-G CXCL10 HLA-DRB1 HLA-DQB1 FABP5 CXCL8 CCL4L2 FN1 COL5A1 HLA-DPB1 CCL3 HLA-DRB5 IL2RB LAMB1 ACTN3 HLA-DQA1 EFNB3 ARPC3 SMAD3 HLA-DPA1
Column: pgen.1007785.s016.xlsx-T4_PathwaysMAD-Unnamed_8

Genes (22): HLA-DQB1 HSPA1A CCL3 CCL4 ITGB2 CLDN15 LAMA5 CXCL8 COL4A2 HLA-DPA1 MACROH2A2 CCL4L1 ACTG1 HLA-DRB5 COL17A1 HLA-DRB1 TUBB8 MMP1 ROCK2 HLA-DQA1 HGF COMP
Column: pgen.1007785.s016.xlsx-T4_PathwaysMAD-Unnamed_9

Genes (22): PPIF HLA-DRB1 HLA-G LAMB3 PLXNC1 TGFB3 VAV2 CCL4 HGF HLA-DQA2 PRG2 LAMB1 H2AC25 HLA-DRB5 LAMC3 PARD3 FOS HLA-DQB1 SPP1 PTPRN2 COL4A1 HLA-DPA1
Column: pgen.1007785.s016.xlsx-T4_PathwaysMAD-Unnamed_10

Genes (21): LAMA3 PATJ FLT1 LAMB3 HLA-DRB1 CXCL1 HLA-DQA2 H3C4 ACTG1 HLA-G HLA-DRB5 FOS SPP1 THBS2 ABLIM3 NECTIN1 THBS1 CLDN15 HLA-DPA1 COL4A2 CXCL14
Column: pgen.1007785.s016.xlsx-T4_PathwaysMAD-Unnamed_11

Genes (16): CLDN23 HLA-G COL6A1 TGFB3 HLA-DQA2 CXCL1 HLA-DRB5 NECTIN3 ROCK2 COL4A1 CCND1 ARHGEF12 LAMB3 HLA-DPA1 H3C6 CCL13
Column: pgen.1007785.s016.xlsx-T4_PathwaysMAD-Unnamed_12

Genes (16): CXCL10 TFRC H4C5 COL4A2 HLA-DPA1 SEMA6A CLDN23 THBS2 LAMA5 FLT1 CLDN15 HLA-DQA2 CCL8 TLN2 MMP1 COL15A1
Column: pgen.1007785.s016.xlsx-T4_PathwaysMAD-Unnamed_13

Genes (16): FLT4 HLA-DPA1 CLDN23 COL5A3 CLDN1 COL6A1 CCL3 NTN4 COL4A1 HLA-DQA2 THBS1 LAMC3 PDGFA FN1 NECTIN1 GNGT1
Column: pgen.1007785.s016.xlsx-T4_PathwaysMAD-Unnamed_14

Genes (12): CCND1 COL4A2 CCL4L2 HLA-DPA1 TGFB3 INHBA HLA-DQA2 TUBB8 FN1 TUBA4A COL6A3 H2AC7
Column: pgen.1007785.s016.xlsx-T4_PathwaysMAD-Unnamed_15

Genes (10): HLA-DQA2 HLA-DPA1 FOS COL6A1 COL6A2 CLDN8 H2AC25 THBS1 IL1R2 NGFR
Column: pgen.1007785.s016.xlsx-T4_PathwaysMAD-Unnamed_16

Genes (8): HSPG2 LAMA5 FLT4 HLA-DPA1 HLA-DQA2 LAMA3 CCL3 COL18A1
Column: pgen.1007785.s016.xlsx-T4_PathwaysMAD-Unnamed_17

Genes (6): CCL4 LAMA5 FN1 ATP1A4 HLA-DPA1 LAMC3
Column: pgen.1007785.s016.xlsx-T4_PathwaysMAD-Unnamed_18

Genes (50): SPDEF SP4 CTCF HDAC2 ZNF589 POU2F2 EGR3 BDP1 RREB1 HLF DBP THAP1 NR2F6 PLAG1 ZNF219 MYB EGR1 SMC3 ELF1 MYC TFAP2B TEF HEY1 MAZ RARG SIN3A ZNF143 PPARA GTF2I ZFX TBX15 BHLHE40 MZF1 RXRA TCF12 REST RAD21 YY1 FOXP1 HINFP TRIM63 NR3C1 TBX2 NHLH1 SP1 SOAT1 TP73 SPI1 SETDB1 PAX6
Column: pgen.1007785.s029.xlsx-T17_TFBS_eQTL_mQTL-Unnamed_1
Caption: factor binding motif. The complete list of affected transcription factor binding sites is in **S17 Table**  List of the transcription factor with altered binding affinity due to genetic variants associated to eQTLs and mQTLs.This list represents the outcome of the atSNP algorithm.(XLSX)  Click here for additional data file

Genes (104): HDAC1 NR3C1 MAFK SIX5 NFIC ZNF217 E2F6 BRCA1 SREBF1 REST CEBPD CTCF CHD2 USF2 IRF1 SP1 FOSL2 SETDB1 HDAC2 PBX3 TBP GATA3 ZBTB33 YY1 SAP30 UBTF GTF2F1 KDM5B ZBTB7A SMARCC2 SMARCB1 TAF1 RUNX3 TRIM28 CBX3 STAT5A MXI1 ZNF143 ARID3A SRF THAP1 TFAP2C TCF3 MTA3 HSF1 CCNT2 RELA STAT3 HMGN3 TBL1XR1 POU2F2 TAF7 MYBL2 IRF4 ESR1 SIN3A RCOR1 GATA1 PHF8 ELK4 PML ELK1 FOXP2 FOXA1 MYC FOXM1 GABPA TEAD4 RAD21 CHD1 MEF2C ATF2 RBBP5 BCL3 TAL1 CREB1 JUND POLR2A E2F1 MAZ EP300 NFYB ELF1 BATF TFAP2A MAX PAX5 GATA2 ZEB1 RFX5 EBF1 SUPT20H MEF2A BCLAF1 ETS1 GTF2B SP4 KDM5A EGR1 NR2C2 E2F4 STAT1 TCF12 TCF7L2
Column: pgen.1007785.s033.xlsx-T21_PVTF_eQTM-Transcription_binding_sites_TFBS_enrichment_for_eQTMs_by_distribution_and_correlation_type
Caption: between expression and DNA methylation, we found enrichment for only one transcription factor, ZNF217 (**S21 Table**)  Transcription binding sites analysis for eQTM associations.List of transcription factor binding sites showing significant enrichment for eQTM candidates considering bimodal, linear distribution and positive or negative correlation separately.(XLSX)  Click here for additional data file

Genes (16): IKZF1 HNF4G NR3C1 FOXA2 GATA2 HNF4A EP300 SMARCC1 MAFF NFE2 FOSL1 STAT3 FOS JUN MBD4 FOXA1
Column: pgen.1007785.s033.xlsx-T21_PVTF_eQTM-Unnamed_3

Genes (90): NFE2 SP2 TBP GATA3 EP300 IRF4 FOSL1 ELF1 ELK1 TBL1XR1 RBBP5 THAP1 BATF PBX3 SP1 ARID3A RFX5 MAZ CHD2 SIX5 TCF7L2 RELA MYBL2 ATF1 KDM5B FOXM1 TCF12 MAFF NFYB TEAD4 CEBPB SIN3A USF2 JUND KDM5A MAX STAT5A SMARCA4 REST POLR2A ETS1 NFIC PML MXI1 JUN SMARCC1 GABPA RCOR1 EBF1 NFYA ZNF263 SMARCB1 HDAC6 IRF3 BCL3 TAF7 BCLAF1 FOSL2 NR3C1 FOS MAFK JUNB RUNX3 GTF2F1 TRIM28 MYC SREBF1 ZBTB33 E2F1 HSF1 GTF2B ZBTB7A TAF1 ELK4 MTA3 EGR1 ATF2 CREB1 ATF3 YY1 CTBP2 SUPT20H BRCA1 SPI1 CEBPD NFATC1 FOXA1 STAT3 POU2F2 PHF8
Column: pgen.1007785.s033.xlsx-T21_PVTF_eQTM-Unnamed_9

Paper: PMC6277118 (part 3 of 3)
